Paper: PMC7876224
Gene lists read by software from the paper's tables and supplementary files (Rummagene). Names were converted to human gene symbols, whatever the organism studied; row order is not kept.

Column: fnut-07-612735.nxml--Genes
Caption: Recent proteomic studies (26–29) have identified numerous antioxidant proteins or enzymes in saliva (see **Table 1**)  List of enzymes identified in proteomic studies that have an antioxidant activityCATLPOMPOPRDX1 to PRDX6SOD1, SOD2, SOD3GLRX, GLRX3, GLRX5GPX1, GPX3, GPX4GSRGSTA1, GSTA4, GSTP1, GSTM1, GSTM2, GSTM4, GSTT1, GSTT2, GSTO1MSRAPDIA3, PDIA4, PDIA6, P4HBQSOX1TXNRD1TXN, TXN2ALBCPHTN1, HTN3LTFMELTFTF
Genes (12): QSOX1 TF MSRA LTF CAT LPO CP MPO GSR TXNRD1 ALB MELTF
